Paper: PMC7878838 (part 5 of 8)
Gene lists read by software from the paper's tables and supplementary files (Rummagene). Names were converted to human gene symbols, whatever the organism studied; row order is not kept.

Column: mmc7.xlsx-Tab_a-grey60
Caption: are enriched in DEGs for MONs versus ORGs at one or more time points (**Table S6**)  Table S6. WGCNA Analysis in MON and ORG Samples at TD2, TD11, and TD31
Genes (171): AAR2, ACADSB, ACP2, ADCY6, AGAP6, AHDC1, AKAP8, AKT2, ALKBH6, AMBRA1, ANKRD6, APIP, ARHGEF25, ARL6IP4, ATP1A4, AXIN1, BAP1, BBS1, BCL2L11, BSX, C10orf67, C1RL, C6orf47, C8orf82, CA3, CDK10, CDK13, CDNF, CDYL2, CEP83, CFAP77, CHADL, CHMP1A, CNPY3, CSF2RA, CSTPP1, DCAF12L2, DHRS7B, DHX34, DIRAS3, DNAJC14, DRC2, E4F1, EME2, ERBB2, ERMAP, ETV6, FAM181B, FAM186B, FARS2, FBXL6, FRS2, FSIP1, FUBP3, FZD1, FZD10, GALNT12, GATD1, GGA1, GIGYF2, GLI4, GUCY2F, ID2, IFFO1, KDM2A, KDM5C, KIF13A, L3MBTL2, LHX4, LMX1A, LRCH2, LRPAP1, LRRFIP2, MAF, MCAT, MED23, MED25, METRN, METTL24, METTL25, MKNK1, MLLT1, MTMR12, MTMR14, MYLK4, MZF1, NELL2, NFATC1, NISCH, NLRX1, NRAP, NSUN5, PAX3, PCBD2, PGLS, PHACTR3, PIAS3, PIGM, PILRB, PLEKHM2, PLXDC2, POTEF, PVRIG, QTGAL, R3HCC1, RAPGEFL1, RBFOX1, REV3L, RGPD3, RGPD4, RGPD5, RGPD6, RGPD8, RHBDD3, RIMBP2, RNF169, RNF40, SBNO1, SDK2, SGSH, SH3GLB2, SIK3, SIRAL2, SLC2A11, SLC33A2, SLC4A3, SLITRK2, SMG5, SMPD2, SNAPC4, SPATA2L, SPHK2, SPON2, ST3GAL2, STK11IP, SUDS3, SYCP2, TAOK2, TBCK, THUMPD3, TMEM132D, TMEM223, TRAF3, TRAPPC14, TRIM41, TRIM61, TUBGCP2, UGT3A1, UPK3B, USP34, USP4, VPS33A, VWC2L, WIPI2, WNT10B, XRRA1, YIPF1, ZBTB48, ZBTB9, ZFHX4, ZFP41, ZFTRAF1, ZNF155, ZNF335, ZNF446, ZNF500, ZNF544, ZNF7, ZNF717, ZNF764, ZNF814

Column: mmc7.xlsx-Tab_a-lightcyan
Caption: are enriched in DEGs for MONs versus ORGs at one or more time points (**Table S6**)  Table S6. WGCNA Analysis in MON and ORG Samples at TD2, TD11, and TD31
Genes (256): ACD, ACOT11, ADGRG7, AJAP1, ALKBH1, AMH, AP1B1, AP4M1, ARAF, ARHGAP25, ARMC7, ATF1, ATF7, ATF7IP, ATN1, ATP5MC2, ATP6V0A2, ATXN2, AUP1, B4GALNT3, BAG6, BAZ2A, BCL7B, BLCAP, BLTP3B, BRAP, BRD2, BRD4, BSG, C19orf44, C9orf43, CBLL1, CCDC163, CCDC167, CCDC184, CCNK, CCNT1, CDK16, CHCHD2, CHERP, CHMP1B, CIZ1, CLN3, COMMD9, COPZ1, COX10, CRTC2, CS, CSNK2B, CST3, CUTA, CYC1, DBX1, DCP1B, DDX19B, DDX51, DDX55, DMWD, DNAJB12, EFCAB5, EFHD1, EFHD2, EIF2B1, EIF3G, EIF4B, ELK1, EMC8, EMG1, EP400, EPS15L1, FBRSL1, FBXW8, FGD1, FGF17, FKBP4, FKBP8, FOXJ2, FOXK2, FOXRED2, GAL3ST3, GATAD2A, GDF1, GET3, GFER, GIT1, GNAZ, GPS1, GSK3A, HELB, HLA-DPB1, HNRNPUL1, IKBKG, IRAK3, IRX5, ISG20L2, ITFG2, ITPK1, KCNQ4, KICS2, KLRG1, KRTCAP2, LARGE2, LPCAT3, LRFN3, LRP5, LRRC61, LY6G5B, MAP1S, MAPK7, MAPKAPK5, MAZ, MEN1, MIF, MLF2, MLST8, MROH8, MRPL4, MRPS18A, MRPS2, MRPS24, MRPS30, MTRFR, MYG1, NAA25, NABP2, NALF2, NCKAP5L, NEK4, NFKBID, NIBAN3, NNAT, NOC4L, NOSIP, NR4A1, NSFL1C, NUDT4, NUP214, PARP6, PATL1, PCBP2, PCDHB16, PCDHB5, PEMT, PGAM5, PHB2, PHC1, PHF12, PIDD1, PNKP, POLE, POM121, POM121C, POMZP3, PPT2, PPTC7, PRPH2, PRR12, PRR14, PRR3, PRRC2A, PSMF1, PTPRN2, PTPRT, QTRT1, R3HDM4, RAB1B, RAB35, RABIF, RAVER1, RDH5, REPIN1, REXO1, RFX1, RGPD1, RGPD2, RNF10, RNF126, RNF19B, RNFT2, RPP21, RSPH14, RTL8B, SALL3, SCAF1, SENP1, SETD1B, SF3A2, SF3B4, SH2B2, SH3GL1, SHARPIN, SIPA1L3, SIRT6, SLC25A22, SLC25A23, SLC25A35, SLC29A1, SLC35B1, SLC5A6, SLCO1A2, SNRNP35, SPATS2, SPRING1, SSU72, STK40, STRN4, TAF6, TCHP, TFCP2, THAP8, TIMM17B, TMBIM6, TMEM11, TMEM147, TMEM179, TMEM209, TMEM222, TNFRSF10C, TP53TG3B, TRAF7, TSPAN11, TSPAN33, UBALD2, UBE3B, VAC14, VARS1, VPS29, VPS37B, WAC, WBP11, WWP2, XPO7, ZBED3, ZBTB45, ZC3H10, ZC3H3, ZNF208, ZNF26, ZNF317, ZNF358, ZNF384, ZNF385A, ZNF408, ZNF414, ZNF528, ZNF574, ZNF579, ZNF580, ZNF593, ZNF605, ZNF628, ZNF664, ZNF768, ZNF775, ZNF777, ZNRD2

Column: mmc7.xlsx-Tab_a-lightgreen
Caption: are enriched in DEGs for MONs versus ORGs at one or more time points (**Table S6**)  Table S6. WGCNA Analysis in MON and ORG Samples at TD2, TD11, and TD31
Genes (175): AAAS, ABCC8, ACACB, ACAD10, ADCK1, ADGRL1, AGFG2, ALG10B, ALKBH4, AQP6, ASAH2B, ASCL1, ATF6B, ATP5F1B, ATRAID, BCO1, BCOR, BRSK2, CABIN1, CACNA2D4, CALR3, CASC3, CASKIN1, CCDC106, CCDC91, CCDC92, CDC34, CES2, CHST11, CIC, CLDN15, CLEC12A, CMPK2, CMTM5, CNIH2, COMMD7, COQ10A, CPT1C, CSRNP2, DAB2IP, DAZAP2, DDX41, DIP2B, DNTTIP1, DRG1, DTX3, EMC10, EMC9, ENDOU, ERI3, ESS2, FAM167A, FBXO21, FLOT1, FLT3LG, FLYWCH2, FRMPD3, GGN, GLS2, GLTP, GNB3, GPX4, GRINA, GSG1, HECTD4, HIP1R, IL9R, INTS11, IQCN, IRF2BP1, KCNK12, KIF21A, KISS1R, LPCAT1, LTBR, MALRD1, MANSC1, MAP3K12, MAPK3, MBD6, MECP2, MLXIP, MNT, MRGPRX3, MTF1, NAIF1, NATD1, NDUFB7, NELFA, NELFE, NRSN2, NUBP2, OAZ3, ODAD3, OS9, OVCA2, P2RX4, PARP10, PCDHB12, PCDHB13, PCDHB15, PCDHB4, PFKM, PI4KA, PIGQ, POLR1C, POLR3H, PPP1R11, PRDM4, PRH1, PRH2, PRKAB1, PRKACA, PRKCSH, PROKR1, PRR4, PRUNE1, RAB11B, RAB21, RAD9B, RD3, REEP6, RHBDD2, RNASE10, ROM1, RTN4RL1, SBF1, SCAP, SHANK3, SHBG, SIRT4, SLC11A2, SLC12A7, SLC16A10, SLC28A2, SLC35F1, SLC44A4, SMUG1, SP9, SPSB2, SRPK2, SUOX, SWSAP1, TAS2R14, TIGD5, TMEM150B, TMEM86B, TMEM94, TMX4, TPH1, TRUB2, TSFM, TXN2, U2AF1L4, UBXN6, UNC119, USP30, UVRAG, VSIG10, WIPF2, XRCC1, YY1AP1, ZBTB49, ZDHHC11, ZDHHC11B, ZFAND2B, ZFP3, ZFPM1, ZMAT5, ZNF513, ZNF571, ZNF597, ZNF835, ZSWIM1, ZXDA

Column: mmc7.xlsx-Tab_a-lightsteelblue1
Caption: are enriched in DEGs for MONs versus ORGs at one or more time points (**Table S6**)  Table S6. WGCNA Analysis in MON and ORG Samples at TD2, TD11, and TD31
Genes (35): APMAP, ATP6AP2, BMPR2, CACNG8, CMTM4, CNEP1R1, DOK4, EDEM3, FAM149A, GALNT5, GPR132, HAS1, HLTF, HTRA1, IL10RB, KATNAL1, KIFAP3, LSMEM1, MTMR11, NDRG3, P4HA1, PIK3IP1, PMM1, RIOK3, RSPRY1, SDIM1, SERINC3, SHOC2, SLC16A3, SLC35F5, SPAG9, TMEM26, TVP23B, ZBTB43, ZBTB6

Column: mmc7.xlsx-Tab_a-lightyellow
Caption: are enriched in DEGs for MONs versus ORGs at one or more time points (**Table S6**)  Table S6. WGCNA Analysis in MON and ORG Samples at TD2, TD11, and TD31
Genes (111): ADAR, AGAP5, AIPL1, AKAP19, ANGEL2, ATF2, ATG2B, ATXN3, BACH1, C14orf39, C6orf163, C9orf153, CASK, CASQ1, CATSPERE, CDH26, CHKA, CRYGS, DDX60, DENND4C, DHRS12, DHX32, DIP2A, DNM1, DTX3L, DUOX1, FBXO38, FER1L5, FNBP4, GAGE10, GNRH2, HGFAC, HIBCH, ITIH4, KBTBD12, KIAA1614, KIN, LEAP2, MAPK10, MDM4, MEFV, MFSD11, MFSD8, MRPS25, MTHFS, MTNAP1, NAIP, NBPF11, NBPF12, NEIL1, NGLY1, NR2C2, NRF1, NRG4, OGA, OSTN, PCMTD1, PKNOX1, PRKAA2, PROX2, PXDNL, RARRES1, RGL4, RPAP2, SCN7A, SGCE, SHOC1, SLC10A1, SLC16A4, SLC9A8, SNED1, STAG1, STRADA, STXBP5L, TACR1, TBC1D3, TBC1D3F, TENT2, TMED8, TMEM278, TSSK4, TYW5, UBR2, UPF3A, UPK1B, USP47, USP9Y, UTY, ZFP90, ZFYVE9, ZKSCAN3, ZNF133, ZNF169, ZNF175, ZNF233, ZNF235, ZNF287, ZNF33B, ZNF418, ZNF502, ZNF549, ZNF586, ZNF587, ZNF709, ZNF780A, ZNF790, ZNF808, ZNF81, ZNF846, ZNF875, ZSCAN5A

Column: mmc7.xlsx-Tab_a-magenta
Caption: are enriched in DEGs for MONs versus ORGs at one or more time points (**Table S6**)  Table S6. WGCNA Analysis in MON and ORG Samples at TD2, TD11, and TD31
Genes (564): A1BG, ABCA7, ABCC5, ABHD14A, ABHD16B, ABHD8, ACAP1, ACOT8, ACRBP, ACSM6, ADAMTS4, ADAMTS5, ADGRA1, ADIRF, ADSS1, AFF1, AGPAT3, AHCYL2, AK1, AK9, AKAP17A, AKAP6, AKAP8L, ALAD, ALG13, ALOX5, ALX4, AMFR, ANAPC2, ANKK1, ANKRD13D, ANKRD24, ANKS3, AP1G2, APBB3, APCDD1L, ARHGDIG, ARMCX1, ASH1L, ATE1, ATG13, ATOSA, ATPAF2, BBS10, BCO2, BEX4, BLNK, BMP8A, BNIP1, BNIPL, BTC, C10orf105, C11orf71, C14orf93, C17orf107, C1QTNF12, C1QTNF6, C1QTNF7, C1orf167, C20orf144, C20orf204, CACNA1F, CALB1, CALCOCO1, CAPS, CATSPER2, CATSPERG, CBLN1, CBX7, CCDC154, CCDC159, CCDC17, CCDC27, CCDC28B, CCDC7, CCDC88B, CCL25, CCM2L, CCN5, CD83, CDH7, CDK20, CDK5RAP3, CDO1, CDPF1, CEACAM8, CES4A, CFAP410, CFAP58, CHD2, CHMP2A, CHN2, CIAO3, CKMT1A, CKMT1B, CKMT2, CLCN7, CLCNKA, CLDN16, CLDN3, CLEC4A, CLIP2, CNIH3, CNMD, COG7, COL6A1, COQ9, COX19, CPLANE2, CRIPT, CRX, CUL7, CYP26B1, CYP2D6, D2HGDH, DACT2, DCST1, DEF6, DENND1C, DGCR6L, DGKQ, DIP2C, DNAH17, DNAJB2, DNAJC28, DNAJC4, DNASE1L2, DNHD1, DNPEP, DPH7, DPP7, DRC5, DUOX2, DUSP15, DYNLT2, DYRK3, DYRK4, EBAG9, ECH1, EIF2D, ELMO3, EOLA1, EPCIP, EPHB3, EPHX2, EPHX3, ERGIC3, ERMARD, ERVW-1, EVI5L, EXD2, EYA1, EZH1, FAM13A, FAM167B, FAM186A, FAM20A, FAM50B, FAM76A, FASTK, FBXL15, FBXO24, FBXO3, FBXO44, FCGBP, FCGRT, FGF14, FGFR2, FGGY, FKBP6, FLCN, FN3K, FNIP1, FOXH1, FOXJ3, FOXRED1, FSCN2, FSD2, FTO, FUT3, FXYD1, FYB2, GABPB2, GAK, GAL3ST1, GALK1, GARIN5A, GCHFR, GDF5, GGT1, GJC2, GJD3, GLE1, GMPR, GOLGA1, GOLGA6A, GOLGA6B, GOLGA6C, GOLGA6L4, GOLT1A, GPHRB, GPR35, GPR61, GPR68, GRAMD4, GRID2IP, GRIK4, GRIK5, GRIPAP1, GSTO2, GSTT1, GTPBP10, GUCA1A, GUCA1B, GUCY2D, H2AC19, H2AC25, H2BC5, H3-7, HACL2, HAGHL, HCFC2, HES2, HHAT, HIF3A, HLA-DMA, HMCN2, HOOK1, HRC, HSD17B14, HSD17B8, HSD3B7, HSPB7, HYAL1, HYAL3, HYCC2, IDUA, IFI27L2, IFI6, IHH, IL17RC, INHA, INO80D, INSM2, IPO13, IQSEC2, IRAK1BP1, IRF9, ITGB7, ITIH2, JAG2, JAK3, JMJD1C, KBTBD3, KCNC4, KCNH6, KCNIP2, KCNJ2, KCNJ4, KCNQ1, KCTD6, KEL, KIAA1328, KIFC2, KLC4, KLHDC9, KLHL32, KRABD1, KRABD4, KY, LAT, LEFTY1, LENG8, LHPP, LINGO2, LMF1, LNPK, LPXN, LRCH4, LRIG2, LRP1B, LRRC34, LRRC41, LRRN2, LRRTM1, LSAMP, LYRM9, LZTR1, MAGED1, MAGI2, MAP2K5, MAP3K13, MAP3K5, MAP4K1, MAP7, MAPK13, MAST3, MATK, MBD5, MBLAC1, MEF2A, MEGF11, MIB2, MIEF2, MIF4GD, MLH3, MLLT6, MOB3C, MOSMO, MPV17, MRPL43, MRPL55, MS4A8, MST1, MTFR1L, MTHFR, MUC20, MYBPC2, MYH7B, MYO3B, MYOT, MYRIP, NAA38, NAALADL2, NAPSA, NAV3, NCKAP5, NECAB3, NEURL4, NFIA, NGEF, NID2, NLK, NME3, NOXA1, NPHS1, NPIPB7, NSMCE2, NSMCE3, NTN5, NUB1, OBSL1, ODAPH, OGFR, ORAI3, OSBPL6, OVGP1, P2RX6, P2RY11, P4HTM, PAQR6, PCARE, PCDH10, PCDH9, PCOLCE, PDE4DIP, PDGFA, PDK2, PDSS2, PEBP4, PECR, PEX11B, PEX2, PEX39, PEX6, PFN4, PHKG1, PI4KB, PIGZ, PIP5K1B, PKN1, PLCD4, PLEKHB1, PLEKHM1, PLIN1, PLXDC1, PLXNC1, PMS2, PNMA8A, PNPLA4, POLM, POLR3E, PPIP5K1, PPM1M, PRDM11, PRKN, PRKRIP1, PROC, PSME2, PTPRA, PUS10, PYY, RAB11FIP4, RAB22A, RAB38, RABGAP1L, RALGAPA1, RASGEF1B, RASGRP2, RBCK1, RBL2, RBP2, RDH10, RETREG2, RETREG3, RGS11, RGS9BP, RHBDL1, RHPN2, RNF212, RNF215, RNF222, RNF31, RORA, RUBCN, RUNDC3B, RXRB, SAFB2, SAT2, SATL1, SCGN, SCNN1D, SCRN2, SCX, SDHAF1, SEC14L5, SEMA4G, SERPINA5, SERTAD3, SETDB2, SEZ6L2, SLAMF8, SLC22A17, SLC24A2, SLC24A3, SLC26A1, SLC26A11, SLC26A7, SLC27A1, SLC27A5, SLC41A3, SLC7A4, SLC9A4, SLC9A5, SMAD9, SMARCD3, SNTG2, SNX13, SNX21, SOCS7, SPATA20, SPATA31G1, SPATA31H1, SPATC1, SPEG, SPIN1, SPOCK2, SPRN, ST6GALNAC6, STK11, STK16, STK32B, STKLD1, STRC, SULT1A3, SYNPO2L, SYT12, SZT2, TAB3, TAF1, TAFA1, TAMALIN, TAPBP, TAPBPL, TAS2R31, TBC1D10C, TCEA2, TCEANC, TCP11L2, TECPR2, TESK2, TEX35, THAP6, TLR5, TM9SF4, TMC4, TMCC3, TMEM129, TMEM164, TMEM175, TMEM187, TMEM225B, TMEM235, TMEM25, TMEM266, TMEM63B, TMPRSS6, TNK1, TNXB, TP53TG5, TPD52, TPPP, TRAPPC11, TRAPPC9, TRIM50, TRIM66, TRMT44, TRPC5, TRPS1, TRPT1, TSPAN19, TSPAN3, TSPAN31, TSPAN32, TSPYL2, TTC17, TTC19, TTLL3, TTYH2, TUB, TUT1, UNC13D, UNC80, USE1, USPL1, VAMP1, VN1R1, VPS11, VSIG10L, VSTM2L, VWA5A, WDR17, WDR64, WDR7, WDR81, WEE2, WHR1, YIPF3, YIPF7, YPEL3, ZBED8L, ZBTB20, ZCWPW1, ZFAND2A, ZFAND3, ZNF225, ZNF324, ZNF333, ZNF337, ZNF415, ZNF438, ZNF454, ZNF461, ZNF484, ZNF511, ZNF524, ZNF540, ZNF630, ZNF671, ZNF705A, ZNF783, ZRANB2, ZXDB, ZXDC

Column: mmc7.xlsx-Tab_a-mediumpurple3
Caption: are enriched in DEGs for MONs versus ORGs at one or more time points (**Table S6**)  Table S6. WGCNA Analysis in MON and ORG Samples at TD2, TD11, and TD31
Genes (46): ABI1, ADGRA2, AFAP1L2, AKIP1, AMIGO2, ARHGAP42, ARPC2, BCL6, BNC2, BRMS1L, CCN4, CDH8, COL1A1, COL5A2, CORO2A, DLC1, FOXQ1, GBGT1, IGFBP3, IL18R1, KATNA1, LACC1, LEPR, LITAF, NBL1, NDUFAF1, NRP2, PLA2G4A, PPIB, PTGFRN, RAB20, RAB32, RAB9A, RASGEF1A, RPS27L, SEMA3C, SERPINB9, SERTAD2, SIX1, SLC2A12, SMOC2, SNX18, SNX22, UGCG, VAT1, ZCCHC24

Column: mmc7.xlsx-Tab_a-midnightblue
Caption: are enriched in DEGs for MONs versus ORGs at one or more time points (**Table S6**)  Table S6. WGCNA Analysis in MON and ORG Samples at TD2, TD11, and TD31
Genes (304): ACTR6, ADAM12, ADAM20, ADPRM, ALDH6A1, ALG14, AMT, ANKDD1A, ANKEF1, ANKRD13C, ANKRD31, ANKRD37, ANKRD53, ANKZF1, ANO10, APH1B, ARHGEF33, ARL14EP, ARL6, ARRDC2, ASCC1, ASTE1, ATRN, BBOF1, BCKDHB, C12orf76, C1GALT1C1, C1QTNF8, C1orf52, C3orf18, C4orf33, CARF, CBY1, CCDC171, CCDC180, CCDC191, CCDC32, CCDC39, CCDC7, CCR6, CDADC1, CDH15, CEBPZ, CFAP300, CFAP36, CHMP4A, CHRD, CILP2, CIRSR, CLCN5, CLDN12, CMTR2, CNNM4, COQ6, CPNE8, CRBN, CREBRF, CRYZL1, DCAF8, DDX3Y, DFFB, DHRS1, DNAJA2, DNAJB4, DNAJC27, DNAL4, DOC2A, DOP1A, DQX1, DRAM2, DRICH1, DUS4L, DUSP18, DYNC2LI1, DZANK1, DZIP3, EAPP, EDIL3, EHHADH, EID2B, ELP1, ELP2, ELP3, ERICH3, ESCO1, FAM156B, FAM227B, FAM229B, FBXO15, FCHSD2, FHIP1B, FHIP2A, FHIT, FIG4, FIP1L1, FNIP2, GAPDHS, GCGR, GEMIN8, GFM1, GGACT, GIPC2, GK, GLG1, GLTPD2, GOLGA6L10, GOLGA8A, GOLGA8B, GTF2B, GZMA, H2AJ, H2BC18, H3-5, HEMK1, HESX1, HHEX, HHLA2, HTR2B, HTRA3, IFT172, IFT70A, IL16, KCNE2, KCTD19, KCTD7, KDM4C, KIAA0825, KIF27, KIZ, KLF8, KLHDC2, KLHL12, KLHL27, KLHL31, KLHL4, KLHL41, KRTCAP3, L3MBTL4, LAMA4, LAMTOR5, LEKR1, LRP2BP, LRRC63, LRRIQ3, LYSMD1, MANEA, MAP10, MAP3K2, MAPKBP1, MDP1, MEIG1, MFSD1, MICALL2, MISO1, MRS2, MTIF3, MTRES1, MUL1, MYADML2, N4BP2L2, NAA35, NAT14, NBAS, NCAM2, NDUFB5, NEK1, NEK11, NEK7, NELL1, NME7, NUBPL, NUDT12, NUDT7, ORC4, OXLD1, PACRGL, PARP15, PCSK6, PDC, PDCD4, PDE4C, PERP, PEX11A, PEX19, PEX7, PFDN5, PGGT1B, PIBF1, PICK1, PIGB, PIK3C3, PJVK, PKDREJ, PLEKHM3, PLPP6, POLK, POLR3GL, PPP1CB, PPP1R21, PRMT2, PTPRCAP, PXMP4, RAB26, RABGEF1, REDIC1, RELCH, RNF103-CHMP3, RNF149, RNF213, RO60, RRAGB, RSRP1, RWDD2A, SAMD13, SAMM50, SCAND3, SCRN3, SDCCAG8, SDHAF4, SECISBP2L, SGSM3, SLC16A8, SLC25A46, SLC35E4, SLC4A4, SLC9A3, SLC9A9, SLITRK6, SLU7, SNORC, SPATA25, SPDYA, SPICE1, SPIN3, SPMIP2, SPOCK3, SPTAN1, STK38, STPG2, TAF1L, TBC1D15, TBC1D32, TCFL5, TEX26, TIGD2, TIMM29, TMEM101, TMEM107, TMEM14C, TMEM42, TMEM45B, TMEM74B, TMEM80, TNFSF13B, TPK1, TRAM1L1, TRAPPC13, TRAPPC8, TRMT1L, TRO, TTC12, TTC14, TTC21A, TTC23L, TTLL1, TTLL7, TXNDC15, UBE2B, UBL3, UBR1, UBXN4, UNC50, UPP2, USP6, VEGFC, VPS13C, VPS13D, VPS8, VSTM4, WDR5B, WDR88, XRN1, ZBBX, ZBTB32, ZC3H6, ZDBF2, ZKSCAN4, ZMYM5, ZMYND12, ZNF14, ZNF226, ZNF230, ZNF264, ZNF283, ZNF311, ZNF329, ZNF397, ZNF483, ZNF529, ZNF564, ZNF599, ZNF627, ZNF652, ZNF658

Column: mmc7.xlsx-Tab_a-orangered4
Caption: are enriched in DEGs for MONs versus ORGs at one or more time points (**Table S6**)  Table S6. WGCNA Analysis in MON and ORG Samples at TD2, TD11, and TD31
Genes (53): ANKRD11, ARPC1A, ATOH8, C2CD3, CABLES1, CLPTM1L, DICER1, DNM2, DOCK10, DUSP6, EMB, ERCC2, FGFR1, FHOD1, FUCA2, GLRX3, GNL3L, HEATR3, IDE, IFRD2, IRAK1, KLC3, MBOAT1, MED20, MFGE8, MRPS15, MUS81, NBEAL2, PABPC1L, PITX3, PPIL1, PRDX1, PSMC3, RAB23, RAD51D, RBPMS, RFLNB, RPP40, SH3BGRL3, SLC27A6, SLC35D4, SLC39A1, SPRY1, SPRY2, SRF, TCIRG1, TEAD3, TJP1, TMEM109, TSACC, TTC27, VAX1, WTIP

Column: mmc7.xlsx-Tab_a-paleturquoise
Caption: are enriched in DEGs for MONs versus ORGs at one or more time points (**Table S6**)  Table S6. WGCNA Analysis in MON and ORG Samples at TD2, TD11, and TD31
Genes (91): ABT1, ACIN1, ADGRL2, ANTXR2, ARHGEF17, ARHGEF40, ASXL1, BLTP2, BOC, CCAR2, CCDC71, CCDC88C, CDH2, CEP112, CHD8, CHTF8, CIAPIN1, CNP, CREB1, CUBN, CYTH2, DDB1, DDHD1, DGCR8, DHX35, EGLN2, ELP6, FAM13B, FKRP, FREM1, GCC1, GJA1, GREB1, GTF3C1, HDHD2, HECW2, HIC2, ITGB1BP2, KCNRG, KDM3B, KIAA0753, LRP2, LRP4, LRRC45, LYG2, MAD1L1, MED17, METTL21A, MOB1A, MSANTD2, NCBP3, NR2C1, NSD1, NVL, PASK, PDE7A, PKD2L2, PLEKHG1, PRMT6, PSPC1, QTMAN, RCBTB2, REST, REV1, RFX5, RNF2, SHROOM4, SLC12A9, SPATA22, SPECC1L, SRSF6, TAF8, TCF12, THRAP3, TRPV3, USP6NL, VPS35L, WFIKKN1, WRAP53, XXYLT1, XYLT1, ZBTB10, ZBTB33, ZDHHC20, ZFY, ZNF260, ZNF45, ZNF623, ZNF660, ZNF786, ZSCAN20

Column: mmc7.xlsx-Tab_a-pink
Caption: are enriched in DEGs for MONs versus ORGs at one or more time points (**Table S6**)  Table S6. WGCNA Analysis in MON and ORG Samples at TD2, TD11, and TD31
Genes (630): AASDH, AASDHPPT, ABCA9, ACKR3, ACMSD, ACSBG2, ADAMTS8, ADARB2, ADGRL3, AGAP4, AGBL1, AGO4, AGPAT4, AKT1, AMHR2, AMPH, ANAPC16, ANGEL1, ANKFY1, ANKLE1, ANKMY2, AOAH, APOB, ARFGAP2, ARGLU1, ARHGAP35, ARHGEF7, ARID4A, ARL17A, ARL17B, ARL9, ARMC12, ARMCX6, ARPIN-AP3S2, ASCL2, ATAD2B, ATOH1, ATPAF1, ATXN7L1, ATXN7L3B, B3GNT5, B4GALNT4, B4GALT5, BAALC, BAG5, BARHL1, BCAP29, BCL6B, BCR, BMF, BOD1, BORCS7, BRAT1, C15orf62, C2, C22orf39, C2CD2, C2CD5, C2orf42, C8orf76, CACHD1, CACNG7, CAMK1G, CAPN10, CARD8, CASD1, CASTOR2, CCDC102A, CCDC134, CCDC178, CCDC38, CCNG2, CCNT2, CD7, CDH4, CDK11A, CECR2, CELSR2, CEP97, CFP, CHD6, CHRFAM7A, CHST9, CIAO2A, CIBAR1, CILK1, CLYBL, CNPY1, COA3, COCH, COL4A5, COPRS, COQ8B, CPSF1, CPSF4L, CPSF6, CRB2, CREBZF, CROCC, CSTF2T, CTPS2, CUX1, CXADR, CZIB, DACH1, DDAH2, DDX17, DEDD, DELE1, DENND1A, DENND1B, DENND2A, DENND6A, DHRS13, DHRSX, DHX40, DHX57, DIPK1B, DIS3L2, DLEU7, DLG5, DMAC2L, DNAAF2, DNMT3A, DOT1L, DPEP1, DUT, DYRK1A, EDC3, EFCAB3, EFNB3, EFR3B, EGFL8, EID2, EIF3E, EIF3L, ELMO2, EMID1, ENSA, EPC1, EPC2, EPHB1, EPHB2, ERC1, ERCC6L2, ERCC8, ERV3-1, EXOC6, EXOC7, EXOSC3, EYA2, FAM107B, FAM110A, FAM181A, FAM204A, FAM217B, FAM221B, FAM53B, FAM78A, FANCF, FBXW12, FCHO1, FDXACB1, FFAR4, FHDC1, FKBP1B, FMO1, FMR1, FNDC9, FNTA, FRYL, FSCN3, GABPA, GABPB1, GAL3ST4, GALP, GATD3, GCOM1, GDPD2, GEMIN7, GFRA3, GGA3, GGPS1, GID8, GLT1D1, GMEB2, GMIP, GNAI2, GNAQ, GNAT3, GNRHR, GPATCH1, GPBP1, GPR149, GPX7, GREM2, GRIK1, GSPT2, GUCY1A1, GZMK, H2BW2, H4C12, HAS3, HDC, HDHD5, HELT, HERC2, HES1, HINFP, HIPK2, HIRA, HMGN1, HMGN3, HOXA2, HRH3, HSD11B1L, HSD11B2, HTATSF1, HYI, IGFBPL1, IGLON5, IGSF3, IKBKB, IL1RAPL2, IL23R, IMMP1L, ING2, ING5, INIP, INMT, INPP5E, INTS6, INTS6L, IRS4, IRX2, IRX4, ITGA6, ITGB3BP, JMJD7, KALRN, KAT6A, KAT6B, KBTBD4, KCNA1, KCNH8, KCNK10, KCNMB4, KCNT2, KCTD15, KCTD2, KDM7A, KIAA1549, KIRREL2, KLF12, KLHDC8B, KLHL14, KMT5B, KRABD5, LAMP5, LANCL2, LATS1, LDHAL6A, LIM2, LLGL1, LRAT, LRATD1, LRFN4, LRMDA, LRRC28, LRRC37A, LRRC37A2, LRRC75B, LRRTM4, LRTM1, LSM14B, LUC7L, LYSMD4, MACC1, MAGI3, MAP2, MAP3K7, MAPK11, MAPK12, MARK3, MBIP, MCCC1, MCUB, MED12, MED13, MED28, MED30, MEIS1, MEP1B, METTL18, MGAM, MIER3, MKRN3, MLLT10, MLLT3, MORF4L1, MPDZ, MPPED2, MREG, MRTFB, MSANTD3-TMEFF1, MSI2, MSRB2, MTA3, MTERF4, MTF2, MTMR4, MYBPC1, MYF6, MYO10, MYOM3, MZT2A, N4BP1, NAA40, NDST2, NDST4, NECAB2, NF1, NFYC, NGRN, NKAPD1, NLGN2, NLRP1, NPHP4, NPY1R, NPY5R, NR2F1, NR5A1, NRDE2, NRXN3, NSMF, NTF3, NUP62CL, NXPH3, OAZ2, OBSCN, OGT, OLIG2, ONECUT1, OSGEPL1, OTOP1, P2RX2, PABPN1, PAIP1, PAN3, PANK4, PAOX, PAPOLG, PARP11, PAX6, PAXBP1, PC, PCED1A, PCF11, PCGF3, PCSK9, PDE1B, PDZD4, PEG10, PER2, PGBD1, PHF10, PLCH1, PLEKHA5, PLG, PLIN5, PLP1, PLXNA2, PNISR, PNMT, POLB, POMC, PON2, POU3F2, POU3F4, POU4F1, PPM1B, PPP4R3A, PPWD1, PRDM12, PRKAR1B, PRKCQ, PRPSAP2, PRRC2B, PTPRS, PUM1, PZP, QRICH2, RAB11FIP3, RAB28, RAB40A, RAB40C, RALGAPA2, RALGPS2, RAX, RB1, RBBP6, RBM4, RBM5, RBM6, RC3H1, RCN2, RCOR2, RDH16, RHBDL3, RHOBTB1, RIMKLB, RNASEH2C, RND2, RNF38, ROBO1, ROR2, RP9, RPRML, RPS11, RSBN1L, RSPO1, RUFY2, RXRA, SAMD3, SAMTOR, SARNP, SCD5, SCN11A, SCN8A, SCUBE2, SEC31B, SELENOH, SEMA4D, SERF1A, SERF1B, SERP2, SETD9, SETDB1, SFI1, SH3BP2, SH3RF1, SHANK1, SHISA6, SLC25A21, SLC25A41, SLC35E2B, SLC44A5, SLC6A3, SLC7A9, SLC9C2, SLITRK5, SMAD4, SMIM7, SMTNL1, SNIP1, SNRNP70, SNX20, SOS2, SOX11, SP3, SP5, SPATA13, SPEN, SPOP, SPRY3, SREK1IP1, SRP14, SSBP3, SSTR3, ST8SIA4, STAP2, STARD6, STRBP, STRIP1, STX8, SUGP2, TAGLN3, TBC1D7, TBC1D9B, TCF4, TEF, TET2, TFAP2A, TFAP2B, TFIP11, THAP1, THAP9, THUMPD1, TIA1, TIAM2, TIRAP, TLX3, TMEFF1, TMEM132C, TMEM170A, TMEM218, TMEM260, TMIGD2, TMLHE, TMSB15B, TNFRSF11A, TNFRSF14, TNRC18, TNRC6A, TNRC6B, TOB2, TOR2A, TPSG1, TPTE, TPTE2, TRAFD1, TRARG1, TRIL, TRIM2, TRIM46, TRMT2B, TRNAU1AP, TRPV1, TSGA13, TSPAN6, TSPYL4, TSSK3, TSSK6, TST, TTC28, TTC31, TTYH1, TUBA1A, TULP4, TUT4, UBE2O, UBOX5, UBXN2B, ULK2, USF3, USP24, USP33, VHL, VPS13B, VPS16, VPS33B, VSIG1, WAS, WDFY2, WDR33, WDR48, WDR6, WRAP73, XKRX, XPR1, YAP1, YOD1, YPEL1, YTHDF3, YY1, ZACN, ZAR1, ZBED1, ZBED5, ZBTB12, ZBTB14, ZBTB17, ZBTB26, ZBTB35, ZBTB44, ZBTB8A, ZC3H12B, ZC3HAV1L, ZDHHC14, ZDHHC17, ZDHHC21, ZFP82, ZFTA, ZFYVE21, ZHX2, ZIC3, ZIC4, ZKSCAN7, ZKSCAN8, ZNF117, ZNF136, ZNF16, ZNF197, ZNF212, ZNF227, ZNF24, ZNF250, ZNF254, ZNF268, ZNF280D, ZNF292, ZNF318, ZNF320, ZNF354A, ZNF395, ZNF416, ZNF429, ZNF431, ZNF445, ZNF501, ZNF510, ZNF518A, ZNF572, ZNF594, ZNF606, ZNF616, ZNF620, ZNF625, ZNF629, ZNF638, ZNF644, ZNF682, ZNF696, ZNF711, ZNF74, ZNF772, ZNF776, ZNF8, ZNF821, ZNF83, ZNF830, ZNF837, ZNF84, ZNF880, ZNF891, ZSCAN12, ZSCAN16, ZSCAN21, ZSCAN22, ZSWIM4

Column: mmc7.xlsx-Tab_a-plum1
Caption: are enriched in DEGs for MONs versus ORGs at one or more time points (**Table S6**)  Table S6. WGCNA Analysis in MON and ORG Samples at TD2, TD11, and TD31
Genes (67): ANKRD17, ASH2L, C1orf159, CDH24, CDK12, CHRNA10, CIDEB, CPSF4, CSNK1G2, CSTF1, CUEDC1, DDX23, DDX56, DHX8, EEF2KMT, EN2, ERBB4, ERF, FAM120AOS, FLRT3, FPGS, GLYR1, GTF3C2, HOMEZ, HTT, HUWE1, IGHMBP2, JADE3, KCTD17, KLHL17, LAT2, LILRA6, LILRB3, LTB4R2, MANBAL, MAP3K11, MAPK1IP1L, MARK2, NOL9, NR2F6, NUTM2G, OGG1, PHRF1, PIK3R4, POLR1G, POLR3B, PRDM10, PRDM15, PRPF31, PRPF8, PTDSS2, RAI1, RIPPLY3, RPAP3, SF3B3, SHPK, SPATA12, SPATA33, SPDYE3, STK35, TADA3, TGIF1, TMEM250, TOP3B, UNC119B, ZC3H4, ZCCHC8

Column: mmc7.xlsx-Tab_a-royalblue
Caption: are enriched in DEGs for MONs versus ORGs at one or more time points (**Table S6**)  Table S6. WGCNA Analysis in MON and ORG Samples at TD2, TD11, and TD31
Genes (175): AATF, ADAMTS15, ADGRG6, AFMID, AGPS, AHCTF1, AHCY, AIFM1, ALDH4A1, ALDH7A1, ALKBH8, AMMECR1, AP1S2, AR, ARHGAP28, ASF1A, ATP6V1C2, BLMH, BMP1, BMPR1A, BMS1, C1orf198, CA8, CASP6, CAV3, CCT3, CDC14B, CDC27, CDH11, CHCHD4, CLDN20, CMTM7, CNIH4, COMMD1, CPOX, CSNK1G1, CTSC, CTTNBP2NL, CUL4A, DAAM2, DCBLD2, DCP2, DDX1, DDX27, DENND5A, DLG1, DNAJB6, DNAJC15, DNAJC7, DPPA4, ECI2, EIF3A, EIF3B, EIF3J, ENAH, EPHB4, EXOSC1, FASTKD1, FBN2, FBXO30, FLII, FTSJ3, GCNT1, GLT8D2, GNPNAT1, GYG2, HACD1, IARS2, INTS13, IPPK, IWS1, JAG1, KCNQ5, KTN1, LAMA1, LAPTM4B, LHFPL5, LRRC42, LUZP1, MAP3K3, MAP7D3, MB21D2, MDN1, METAP2, MMS19, MOCS1, MPST, MRM3, MYO19, MYO1B, NAA15, NAB1, NAT1, NDST1, NECTIN3, NNMT, NOL10, NOLC1, NOM1, NRIP3, NSUN2, NUDT5, OTUD4, OTUD6B, OTULINL, OXSR1, P2RY14, PARD3, PCTP, PDCD11, PDIA6, PFKFB3, PGAM1, PI4K2B, POGLUT2, PPCDC, PPIAL4G, PPM1F, PREP, PRPF38B, PSMB5, PSMC5, PSMD2, PTPN12, PYROXD1, RAB10, RALBP1, RANBP17, RAP1GDS1, RECQL, RGS10, RIMOC1, RNGTT, ROCK1, RPL23A, RPSA2, RRP36, RYK, SACS, SETX, SFXN2, SH3PXD2B, SHLD2, SLC16A1, SLC25A17, SLC25A24, SLFNL1, SNTB2, SNX7, SRP72, SS18, ST3GAL6, STAB2, STRN, SUCLG2, TFB1M, TGFBR1, TMEM135, TMEM181, TNIP2, TP53I3, TREH, TRPC4, TWSG1, UBP1, UGDH, USP25, UTP14A, VCP, VWA8, WDR43, WDR77, YWHAB, ZNF771, ZSWIM6

Column: mmc7.xlsx-Tab_a-saddlebrown
Caption: are enriched in DEGs for MONs versus ORGs at one or more time points (**Table S6**)  Table S6. WGCNA Analysis in MON and ORG Samples at TD2, TD11, and TD31
Genes (113): ABHD14B, ABHD15, ABHD2, ACVR1, AFF4, AP2A1, ARFIP2, ARSA, ASB6, ATP13A1, ATP6AP1, ATP6V0A1, B3GNT9, B4GALT7, C11orf68, C1S, CADM2, CAPN7, CARD14, CARNS1, CDC42EP5, CELSR1, CHPF, CIMAP1C, CLEC16A, CLMN, CPTP, CRAT, CYB5R1, CYBA, DDR1, DNAJC30, DNASE1L1, DVL3, EGFL6, EMD, FAM161B, FBXO27, FHIP2B, GABARAPL1, GLB1, GOLM2, GPR107, GSTK1, HDAC11, HPX, HSPA12A, IDS, ITM2B, KCND1, KDELR1, KREMEN2, LPIN2, MAPRE3, MIER2, MOGS, MROH1, NCSTN, NHSL3, NUCB1, NUDT22, OGDHL, PAQR7, PIP5KL1, PITRM1, PLD3, PLEKHB2, PLPP4, PRAF2, PRKAG1, PSAP, PTPN6, RABAC1, RASEF, RCAN3, REEP2, RGL3, RNF167, SARAF, SCYL1, SDF4, SDHAF2, SEC14L2, SEC24C, SERTAD1, SFXN3, SHISA4, SIDT2, SIN3B, SLC25A38, SLC37A1, SMPD1, SNAP29, SPAG4, SPNS1, SSBP4, SSH3, SULT1A1, SUPT5H, TIGD6, TMEM115, TMEM127, TMEM179B, TMEM219, TOLLIP, WDR45, WHRN, YTHDF1, ZBTB4, ZBTB47, ZER1, ZNF641, ZNF70

Column: mmc7.xlsx-Tab_a-salmon
Caption: are enriched in DEGs for MONs versus ORGs at one or more time points (**Table S6**)  Table S6. WGCNA Analysis in MON and ORG Samples at TD2, TD11, and TD31
Genes (400): ACSF3, ADAM23, ADAT3, ADGRF3, AGBL5, AKR7L, ANKRD23, ANO2, AP4S1, APOM, APPL2, ARID1A, ARID1B, ARID2, ASB16, ASPG, ATP2A1, ATP2B1, AXIN2, B9D2, BANP, BCL7A, BGLAP, BICRA, BRD1, BRPF3, BTBD2, BTBD3, C12orf57, C1orf226, CABP1, CACNB3, CAPN15, CCDC12, CCDC57, CCDC97, CDAN1, CERK, CHD4, CHMP6, CLASRP, CLCC1, CLIP1, CLK2, CNNM3, CNOT12, CNOT2, CNOT3, CNTNAP2, CPSF7, CREBBP, CSK, CTDSP2, CTRC, CUEDC2, CXCR4, CXXC1, CYBC1, CYP2C8, CYP46A1, CYP7B1, DAGLA, DCPS, DCTN2, DDX39B, DDX42, DEPDC5, DHX30, DIDO1, DNAJC17, DNM1L, DPF2, DRD4, DUS1L, DUS3L, DXO, DYRK1B, E2F4, EDC4, EFCC1, EHBP1, EHMT2, ELP4, EMILIN3, ENDOG, EP300, ETV2, FAAP100, FAM117A, FAM124A, FAM135A, FAM193A, FAR2, FBXL14, FBXL7, FIZ1, FMNL3, FOXP4, FPR3, FRAT2, FZR1, GATC, GDF11, GIGYF1, GLIPR1L1, GNG13, GPATCH3, GPATCH8, GUSB, GYS1, HAUS5, HCFC1, HGH1, HIGD2A, HPDL, IBA57, ID3, IFT57, IGSF9, IKZF4, IL17RB, INO80, INTS14, ISYNA1, ITGA7, JAM2, KANSL1, KANSL2, KAT5, KAT8, KCTD1, KDM2B, KLHDC3, KMT2A, KMT2E, KRABD3, KRI1, LAG3, LDAH, LEMD3, LHFPL1, LHX5, LIME1, LIPT2, LIX1, LMO3, LMTK2, LRP3, LRRC37A3, LRRC4, LRRC8C, LSR, LTA4H, LY6G5C, LZTS2, MAF1, MAP2K7, MBNL3, MECOM, MED14, MED16, MED24, MEPCE, METTL16, METTL17, MGST1, MIDN, MOV10, MPND, MSI1, MSRA, MTARC1, MTG2, MTOR, MTRR, MUTYH, MYH3, MYL6B, NAA60, NCKIPSD, NCOA6, NDOR1, NFE2, NICOL1, NOS1AP, NR2F2, NRIP2, NRTN, NT5DC1, NUTM2A, NUTM2B, NUTM2D, NUTM2E, NXF1, OGFOD3, OTUB1, OTX1, OTX2, PAIP2, PATZ1, PAXX, PBLD, PBX2, PCDH19, PDPR, PHF8, PHYHD1, PIAS1, PIAS4, PIGU, PIP5K1C, PKM, PLAGL2, PLEKHA4, PLEKHA7, PLGLB1, PLGLB2, PLXNB1, PPIL2, PPP1R10, PPP1R12C, PPP4C, PPP5C, PQBP1, PRB2, PRCC, PRDX2, PRPF40B, PRR22, PSEN2, PTOV1, PTRHD1, PUF60, QRICH1, RAD9A, RADIL, RANBP10, RANBP3, RBM10, RBM14, RBM14-RBM4, RBM19, RBM22, RBM23, REPS1, RERE, RFFL, RFXANK, RHOT2, RING1, RNF214, RNF220, RPP25L, RPRD2, RPTOR, RPUSD1, RTEL1, SAMD1, SAP130, SAP30L, SARM1, SART3, SBK2, SCAF11, SCAF4, SCAF8, SCRIB, SCYL2, SELENBP1, SETD1A, SETD2, SF1, SF3A1, SFSWAP, SGF29, SIN3A, SIRPB1, SIX5, SLC29A3, SLC2A4RG, SLC35E3, SLC35G6, SLC37A4, SLC39A6, SLC46A1, SLX4, SMARCB1, SMARCC2, SMARCD1, SMG7, SMG9, SMO, SNAPIN, SNX1, SP1, SP2, SPINK5, SRCAP, SRRM2, SRRT, ST8SIA5, SUPT4H1, SYMPK, SYT17, TAB2, TAF1C, TAF4, TAF6L, TARBP2, TBC1D13, TCF7, TFPT, THAP11, TJAP1, TLE3, TMC5, TMEM204, TMEM53, TMEM98, TPBG, TPI1, TRERF1, TRIM26, TRIM54, TRRAP, TSGA10IP, TSPAN8, TSR2, TTC39C, UBB, UBE2J2, UBQLN4, UBTF, UCK1, ULK1, UNK, UPF1, USF1, USF2, USP42, USP5, USP54, UTS2R, VEZF1, VPS9D1, WDR18, WDR83, WDR83OS, WIZ, WNT1, WNT4, WNT5B, WNT9B, WWOX, YAF2, YBEY, YJU2, ZBTB24, ZC3H14, ZC3H7B, ZDHHC8, ZFAT, ZFHX3, ZFP36L1, ZFP64, ZGPAT, ZIC1, ZIC2, ZIC5, ZMYM3, ZNF142, ZNF177, ZNF219, ZNF221, ZNF282, ZNF3, ZNF341, ZNF362, ZNF398, ZNF423, ZNF425, ZNF444, ZNF503, ZNF521, ZNF559, ZNF576, ZNF592, ZNF609, ZNF646, ZNF653, ZNF668, ZNF687, ZNF691, ZNF740, ZNF746, ZNF747, ZNF75A, ZNF787, ZNF829, ZNRF3

Column: mmc7.xlsx-Tab_a-sienna3
Caption: are enriched in DEGs for MONs versus ORGs at one or more time points (**Table S6**)  Table S6. WGCNA Analysis in MON and ORG Samples at TD2, TD11, and TD31
Genes (77): ABHD12B, ACYP1, ALX3, ASNSD1, ATL2, CAMK2G, CBX3, CCDC18, CEP43, CEP57, CPNE9, CWF19L1, CWF19L2, DDX59, DHX36, DOCK11, DOCK4, DPYD, DTWD1, ECHDC1, FBXL13, FEM1C, GHRL, GRIN3A, HSPA12B, JAKMIP2, KBTBD2, KCNV2, LPL, MIS12, MRPL32, MRPL46, MRPS28, MSH5, NARS2, NFXL1, NGDN, PBX3, PCNP, PHF3, PIGA, PLBD1, PLCXD3, POLR3F, PPIG, PRPF39, PSMA3, RLIG1, SART1, SLC4A7, SPRED1, SSBP1, STAG2, THUMPD2, TMEM168, TOPORS, TRMT5, TRMU, UIMC1, USP16, VDAC3, VSTM5, WDR36, WDR59, ZC3H8, ZMAT4, ZNF266, ZNF569, ZNF611, ZNF684, ZNF700, ZNF718, ZNF763, ZNF765, ZNF799, ZNF823, ZUP1
